Source: Rummagene, which extracts columns of genes from supplementary tables. Genes are given as human symbols even where the study used another organism, and not in the table's order.

Genes (635): TLR8 MPEG1 CDKN1A HEPHL1 IKZF1 CTSL CSF2RA FOS SERPINA1 CD14 LILRB2 CCL13 NAPSA HS3ST2 CLEC4G ISG15 NKX3-1 EPGN S100A7A RUFY4 ECEL1 SLC9B2 PYHIN1 DUSP2 KRT16 PLAUR RGS16 NLRC3 PRB2 COTL1 SERPINE1 LILRB3 BMAL1 STAP1 WFDC1 SIRPG C2CD4A GZMB RUBCNL C1QTNF7 CCL2 HERC6 CTSC CD209 SIGLEC7 CFB GADD45B APOL2 SELPLG HLA-DPA1 CYBA CD300C APOBEC3A CD2 MAP4K1 CCL19 PNP CLEC7A SLC4A8 FCN1 TNFRSF10C DOK2 IL33R TSPAN32 TMC8 CD48 FLT3 LY96 DOCK2 CCL7 SPIB IL1B GPIHBP1 SLC2A3 CEMIP2 ADAMTS6 TTC16 BLK C2CD4B SELE JAKMIP1 LTB LAPTM5 IL6 NR4A2 SPI1 CRISPLD2 MT1M CYTIP CALB2 AIF1 ADAMTS8 FERMT3 CXCL5 VNN2 TIFAB FOSL1 SERPINB4 FCRL3 SH2D1A ITGAM SIGLEC10 GPRIN3 SLA2 CIMAP1B OSCAR CARMIL2 VCAM1 FCER2 EGR1 SIX2 SPRR2A SLC20A1 IFI35 CCR1 IFI6 SLC26A4 IL20 ITGAL LY9 HBEGF GPAM PIK3CD CEBPD PTGDR2 GPSM3 C3AR1 LILRA4 MNDA SIGLEC1 COL4A4 FOSB PER1 CFP FCMR HK3 PTPN7 UBASH3A METTL1 MGAM CIITA CSF2RB C16orf54 MMP13 ARID5A PIK3R5 PTPN22 MS4A1 MS4A6A MMP3 EVI2A CORO1A LILRA6 GREM1 CH25H CXCL9 RPGRIP1 RAC2 TMEM150B PLAC8 LYN CD3G IL4R ZFP36 SCRT1 HAS3 C19orf38 S1PR4 IL27RA TRAT1 C1orf162 GPR4 HLA-DRB1 GPR65 CD84 S100A8 IL2RG CD38 CXCL10 SBNO2 SLFN12L APOBEC3B DDX21 MX1 NCF1 CLEC12A SIT1 SAMHD1 CXCL11 TNFSF11 SAMSN1 CAPN14 RNASE6 CLEC4A TRDN GABRA3 TNFRSF9 TNFRSF12A HLA-DQB1 ZAP70 KLF2 SNAI3 CD96 GZMM PDPN OSM HAVCR2 NPL SPOCK2 APOLD1 KMO PDCD1 LCN10 SLC5A5 CD163 SLAMF8 ZNF831 C11orf96 CST7 GAPT SH2D5 EBI3 PI3 IRF1 ADAM19 PLD4 IL10RA ACAP1 IL12RB1 NTRK1 SLC12A3 BATF3 CYBB PLA2G2A NCOA7 POU2F2 MS4A7 AKNA SERPINB3 JAML GZMK PLEK PPP1R3C CYFIP2 MYO1G GNLY CALHM6 MICB PCSK1 CLEC10A CTLA4 CXCL1 BTLA CTSS S100A12 HAS1 KLRK1 TIMP4 KIF21B PRG4 CD1D TTC24 SPRR2D LGALS9 WNT2 ADA2 FPR2 EGR2 KRT6C SELL NR1D1 TCL1A MRC1 SNX20 PACSIN1 CLEC4C CD37 PLSCR1 TRAF3IP3 P2RX5 TEX101 SECTM1 IGFL1 ITK CCL18 AQP2 ADGRG3 AREG FAM78A OASL TNFSF8 HLA-DMB SHD CD180 NPC1L1 SLC7A7 TMEM106A PCLAF CCL21 EPSTI1 ADAMTS1 CD300E CCL17 CD3D BIN2 NIBAN3 HCLS1 FCER1G TIGIT FCAR NKG7 CD53 TASL CD300LF CD8A BATF SIGLEC5 RAB39A CCL4 SCIMP MAJIN WAS P2RY10 CD74 HSH2D NR4A3 IL4I1 TMEM156 LILRA5 XCL2 LAMP3 GPX2 ERMN CLEC4E ADORA3 PSTPIP1 ADAMTS4 CYP27B1 TNC SPAG17 EDN2 GPR18 SIRPB2 LILRB1 RASAL3 SCML4 IGSF6 CCN1 SLC39A14 TBXAS1 SERPINA3 APOBEC3G APOBR CD7 CCL8 TYMP HLA-DRA RGS1 NOS3 CXCR3 UAP1 CXCL3 NLRC4 CYP24A1 CPVL STEAP4 GPR183 CYTH4 HCAR3 ARPC1B ST8SIA4 MARCHF1 NNMT THEMIS CCL22 THBS1 CAMK4 CMPK2 GZMA GMFG BIRC3 HLA-DQA1 CD247 ITGB2 SERPINB9 SLC11A1 NLRP12 DEFB4A ZBP1 SELP TNFRSF1B HLA-DPB1 RHOH CLC TBX21 CARD11 FUT7 SOCS1 LY86 UCP2 KYNU CD40LG HPCAL4 CR1 RCSD1 CXCL8 TNFSF13B PTX3 DENND1C CHI3L2 ACRBP CMTM2 LIMD2 IL2RB HLA-DMA HCST PRF1 KANK4 FGR TREML2 IFI30 SH2D2A SIGLEC14 ARHGAP45 LYPD1 CD4 TNIP3 GLIPR1 SPRR2G F13A1 SRGN GPR174 PTPRCAP PTPRO CD1C IL2RA SLAMF1 LCN2 SCD LCE3D PRB3 TIPE2 LRRC25 IL17REL TMEM71 NRROS MS4A3 ARC CISH LACRT S100A9 LCP2 PILRA SOCS3 PRKCQ TARP TLR2 MYC LINGO3 MPO CCL26 MX2 CCDC71L CCDC178 CD226 CIART LST1 BEND3 P2RY6 CD33 KLHL6 HRH1 HPDL IL7R RGS18 OAS2 SASH3 CD27 ADAMTS9 ISG20 CXCR1 FPR1 COL6A6 TBC1D10C ICAM1 NABP1 CEACAM3 SPNS3 TYROBP PIK3CG ADGRE1 LILRA1 ITGAX C11orf21 DUSP1 IL32 C5AR1 VAV1 MS4A4A CD1B GPR141 CD274 NEUROD2 MT2A CD28 RELB KLRB1 TNFRSF6B SPRR2B PLCB2 CCR8 CXCL2 JAK3 LCP1 WDFY4 NLRP3 SPRR1A MT1A SERPINB1 SLC2A6 IL18RAP LGALS2 FCGR2A EVI2B SLAMF6 AOAH TNFAIP6 KRT6A CD5 CCR5 PLEKHO1 GFRA2 PTGIR MILR1 ATF3 NFAM1 IL21R SNAI1 ADAM8 IKZF3 LTF FCGR3A LILRA2 APOL1 ACTC1 SIGLEC9 TAGAP HCK HAS2 CXCR6 TESPA1 PROK2 FRMD7 GPR68 S100A7 PTGS2 TREM1 FFAR2 CD300LB CD3E CEACAM4 PREX1 PDE6G BMP5 THEMIS2 BCL2A1 DEFB103A CHST13 ARHGAP4 CCR2 CD86 NR4A1 CDC45 KLRC1 LCK IRF8 ADAMDEC1 CSF3R TFEC ALOX15 ITGA4 SLA MYO1F COL6A5 ARHGAP9 CCR4 CCR3 ICOS SLC4A10 CD6 LILRB4 PTPRC VSIG4 TIMP1 THRSP FYB1 CD244 CD52 KLHDC7B CD200R1 CCR7 PARVG SIRPB1 CX3CR1 MEFV FASLG SOD2 BCL3 P2RY8 XCL1 CD68 CTSW FCGR1A RND1 AKR1B10 NCKAP1L LYZ SLCO5A1 MYEOV CXCR4 FPR3 ADGRG5 RSAD2 EOMES SERHL2 CD69 TNFRSF11B HSPB7 MCEMP1 SAMD3 PARP9 SLC43A2 CSRNP1 NAMPT CSF3
Column: 41467_2022_34534_MOESM4_ESM.xlsx-Sheet1-Diffentially_expreseed_genes_at_30_minutes_over_nsk_-1_log2FC_1_FDR_0_05
Caption: We extracted RNA and performed next generation sequencing on 40 skin biopsies from **1**  Supplementary Data 1

Genes (633): DUSP1 C11orf21 APOL2 CSRNP1 FCER2 HS3ST2 NR4A1 CAMK4 NLRC3 CTLA4 CD52 TESPA1 CDC45 CCR3 GPR174 CFP PROK2 IL2RB BCL3 FCGR3A CCR5 SIGLEC1 CEBPD SOCS3 SIRPG JAK3 CXCL8 GZMB CCL7 BIRC3 TNFSF8 CMPK2 PLCB2 CCL21 SPAG17 RUBCNL EVI2B TMEM150B TIMP4 CCDC178 WAS ADAMTS8 LGALS2 PCLAF NR4A2 PLEKHO1 ERMN SBNO2 AIF1 BIN2 PLEK CD28 OSM SRGN IL7R BMP5 SPRR2D LTF RELB CCR7 SIGLEC9 BMAL1 RASAL3 MT2A CEMIP2 IL33R CCR8 NPL NRROS SLC7A7 TNFRSF1B ADAMDEC1 CEACAM4 TIFAB CX3CR1 CD68 POU2F2 COL6A6 ITGAX HSH2D MYC RGS16 CCN1 NCF1 SLC4A8 TREML2 ADAM8 PLAC8 IRF8 HLA-DRB1 FPR1 CAPN14 NFAM1 HAVCR2 MMP13 CXCL5 MT1A TFEC PRB2 NAPSA LILRA1 LYPD1 TTC16 TEX101 CCL8 C3AR1 IFI6 ISG15 CD244 NCOA7 SLC2A6 EVI2A NOS3 LY96 CD96 KLRB1 CIART CSF2RA KRT16 CD5 FOSB CPVL CXCL9 FLT3 BATF3 LY86 NAMPT RUFY4 SLC43A2 NNMT EGR1 TNIP3 CMTM2 TMEM106A CYBB XCL1 SOCS1 LILRB4 PTGIR MNDA CXCR1 IL20 APOBEC3A FCER1G PTPRO ZFP36 CXCL1 CLEC4C SLC26A4 SHD CARMIL2 PLD4 ITGB2 TRAT1 CSF3 PCSK1 OASL MCEMP1 CD3G CYP24A1 SNX20 SLFN12L IL2RA CHI3L2 SLCO5A1 THEMIS MX1 SERPINB1 CD1C ADGRG3 SAMD3 SPRR2A ZAP70 IL17REL CXCL11 CCL26 PIK3R5 CXCL10 IL2RG BCL2A1 CXCR6 AKNA GPX2 C2CD4B MMP3 KLF2 ADORA3 ARPC1B TBXAS1 GREM1 CYTIP RGS18 SPOCK2 CCL2 FYB1 IL27RA CYP27B1 LILRB2 FOSL1 MARCHF1 TRAF3IP3 MYEOV FFAR2 CYFIP2 GFRA2 COTL1 S100A7 ARC PTGS2 HPDL TNFRSF9 SLC4A10 PDE6G ST8SIA4 HSPB7 ADAMTS6 LILRA2 PLSCR1 WDFY4 PRB3 CORO1A NPC1L1 HLA-DMA PNP CISH SERPINB9 PARVG CTSS DOK2 LILRA5 SERHL2 FCGR2A NR1D1 CCDC71L SLC11A1 IFI30 KLRK1 MICB CIITA MYO1G GPR141 ADAMTS1 GABRA3 PRKCQ CD4 NKX3-1 SERPINA1 SERPINA3 XCL2 HERC6 HCAR3 SAMHD1 IL10RA SLAMF8 ZBP1 TMEM156 CALHM6 CD247 HAS3 FCGR1A CYTH4 APOBEC3B HEPHL1 HCK CD86 CXCR4 CD1D TAGAP AOAH DUSP2 SPIB FCAR NIBAN3 SNAI3 SLC9B2 CXCR3 CALB2 GADD45B LCN10 TNFSF11 SLC2A3 RND1 IFI35 CD8A PTPRCAP CTSL IKZF3 TLR2 PLAUR MYO1F DOCK2 ZNF831 APOBEC3G TBC1D10C ITK SLC12A3 MAP4K1 STEAP4 RHOH LILRB3 PRG4 KRT6C HLA-DPB1 P2RY10 ACRBP RAB39A CD274 LIMD2 CCL13 SELE P2RY6 CRISPLD2 ATF3 ACAP1 SERPINB3 FGR SPRR2B SAMSN1 C11orf96 IL1B RPGRIP1 S100A8 PLA2G2A APOLD1 KLHL6 HLA-DPA1 CD40LG CST7 EGR2 CD84 HLA-DRA CFB P2RX5 KRT6A RGS1 GPR4 IL12RB1 EBI3 CD2 CCR4 LAPTM5 SERPINE1 AKR1B10 SASH3 UCP2 C5AR1 CD53 SH2D1A METTL1 PSTPIP1 TREM1 TNFSF13B OSCAR ALOX15 LAMP3 MAJIN HAS2 MPO LACRT PILRA LYZ PARP9 SLA2 TNC PYHIN1 MS4A7 C1QTNF7 SNAI1 SCD ITGAM MGAM CTSW NLRP3 SERPINB4 ADAM19 ARID5A CD48 LY9 NCKAP1L S100A7A IL4R CCL4 THRSP LILRA6 AREG SIX2 EPSTI1 CLC LCP2 NLRC4 S100A12 CLEC7A CLEC12A ISG20 CD180 MS4A6A EOMES IL18RAP CHST13 CD33 SLA MPEG1 TMC8 CD7 SELP PPP1R3C PER1 IL32 F13A1 MEFV PIK3CD TNFAIP6 PTPRC SLC39A14 PTPN22 TSPAN32 JAML HLA-DQA1 ADA2 GPRIN3 CD74 WFDC1 GPIHBP1 TIGIT HRH1 CCR2 RCSD1 ARHGAP45 LOC102724428 CSF3R GPR18 IGSF6 CXCL2 CLEC4A DEFB4A CD6 CD300E LCP1 IL6 CD300LB PDPN GPSM3 MS4A1 CD38 SCML4 HCLS1 PACSIN1 FOS TMEM71 LINGO3 SELL SIT1 SLC20A1 SIRPB2 CD69 CD27 TCL1A CD226 CLEC4E APOBR RAC2 LILRA4 KLRC1 CD300LF TASL PRF1 CCL18 TYMP GZMA TYROBP CD209 C1orf162 CARD11 VAV1 C2CD4A NKG7 EPGN SIGLEC10 MX2 KYNU LCN2 CXCL3 PTGDR2 HK3 CCR1 TBX21 GZMM IKZF1 EDN2 LST1 PI3 MS4A3 FRMD7 LCE3D ARHGAP4 SCIMP VSIG4 LYN GMFG TNFRSF12A UBASH3A GAPT TNFRSF11B LCK P2RY8 ACTC1 VCAM1 TLR8 SH2D5 HPCAL4 AQP2 BATF GPR65 GPR183 ECEL1 THEMIS2 COL4A4 FERMT3 CCL22 LILRB1 CR1 SLAMF6 DDX21 CYBA S100A9 ITGA4 BEND3 VNN2 SIGLEC14 OAS2 DEFB103A APOL1 NLRP12 CDKN1A ARHGAP9 GLIPR1 SIRPB1 CIMAP1B SCRT1 FAM78A CD300C ADAMTS9 CD3D KIF21B TNFRSF10C IGFL1 NEUROD2 CH25H PREX1 C16orf54 FCMR LGALS9 FASLG SIGLEC7 RNASE6 NR4A3 SELPLG CCL19 SPI1 KLHDC7B RSAD2 LTB ITGAL GPAM ICOS S1PR4 MILR1 C19orf38 MS4A4A COL6A5 PDCD1 CD163 CD1B IL4I1 HAS1 CLEC10A KANK4 IRF1 BTLA SPRR2G BLK TNFRSF6B CEACAM3 TIMP1 THBS1 NABP1 GNLY CD37 LRRC25 FUT7 SPNS3 FPR2 PTPN7 CSF2RB PTX3 CD200R1 SH2D2A HLA-DQB1 CCL17 MRC1 HLA-DMB ADGRG5 FCRL3 STAP1 CLEC4G CD14 TRDN NTRK1 UAP1 HCST SLAMF1 SPRR1A IL21R GZMK TTC24 GPR68 HBEGF ADAMTS4 KMO MT1M JAKMIP1 ICAM1 ADGRE1 DENND1C PIK3CG CTSC FCN1 TIPE2 WNT2 CD3E SECTM1 FPR3 SLC5A5
Column: 41467_2022_34534_MOESM4_ESM.xlsx-Sheet1-Unnamed_6
Caption: We extracted RNA and performed next generation sequencing on 40 skin biopsies from **1**  Supplementary Data 1

Paper: PMC9672097
